Paper: PMC9393513
Source: Rummagene, which extracts columns of genes from supplementary tables. Genes are given as human symbols even where the study used another organism, and not in the table's order.

Column: fpsyg-13-953324.nxml--Unnamed_0
Caption: the discriminant validity of the five latent variables, as shown in the table below (**Table 3**)  Discriminate validity resultsELPSREATEEDPBCEINT
Genes (5): DLAT, EED, MCL1, JMJD6, LIPG
